Paper: PMC12595058
Gene lists read by software from the paper's tables and supplementary files (Rummagene). Names were converted to human gene symbols, whatever the organism studied; row order is not kept.

Column: 41598_2025_25982_MOESM1_ESM.pdf-1-Abbreviation
Genes (7): CDH1, CLDN1, CLDN2, OCLN, S100A8, S100A9, TJP1
